Paper: PMC3551961
Gene lists read by software from the paper's tables and supplementary files (Rummagene). Names were converted to human gene symbols, whatever the organism studied; row order is not kept.

Column: pone.0054114.s006.docx-0-Gene_ID
Caption: tumors. Most of these genes were lowly expressed in both benign and malignant meningiomas (**Table S1**)  Expression data of genes hypomethylated at core promoter regions. Expression levels for genes severely hypomethylated at core promoters were compared in malignant and benign meningiomas. Group mean and standard error of mean (SEM) values were included in the table.(DOCX)  Click here for additional data file
Genes (12): ADCY3 ANGPTL1 C4BPA DIAPH3 DLC1 GAS7 LAG3 LRRC32 MAMDC2 MNMIP1 SLC1A5 SPON2

Column: pone.0054114.s008.docx-0-Gene_ID
Caption: stages and are likely to be also targeted by DNA methyltransferases in malignant meningiomas (**Table S3**)  Expression of genes with hypermethylated CpG islands. Expression of genes with hypermethylated CpG islands at promoter regions. Group mean expression values for those genes were calculated for malignant and benign meningiomas. Also the information of PRC targeting was included in the last column.(DOCX)  Click here for additional data file
Genes (20): BARHL2 BOLL CLDN23 COL9A1 FOXR1 HCN2 HOXA11 HOXA6 HOXA9 HTR1B MAL2 NKX2-2 NKX2-4 OTX2 PAPOLB PAX3 PIGY PON3 TCF21 TLX3
